Paper: PMC4304176
Gene lists read by software from the paper's tables and supplementary files (Rummagene). Names were converted to human gene symbols, whatever the organism studied; row order is not kept.

Column: 1471-2164-15-S11-S1.nxml--Symbol
Caption: approximately 8,000 probes. Using a Bayesian statistical analysis with 5% FDR, a total of 1**2**  Overlapped genes between putative target genes of miRNAs and differential mRNA genes regulated by RDXHMGCRLITAFNPTX2SLC38A2VGFBANPC5ORF13CALD1CEP350FAM82A2KIAA1033POLE4ROCK2SLC35E4SULF1
Genes (14): BANP, CALD1, CEP350, HMGCR, LITAF, NPTX2, POLE4, RMDN3, ROCK2, SLC35E4, SLC38A2, SULF1, VGF, WASHC4
